Paper: PMC5561929
Source: Rummagene, which extracts columns of genes from supplementary tables. Genes are given as human symbols even where the study used another organism, and not in the table's order.

Column: mmr-16-02-1785.nxml--Gene
Caption: Real-Time PCR System (Applied Biosystem, Shanghai, China). The gene-specific primer sequences are shown in **Table I**  Primer sequences for quantitative real-time PCR in miceNPC1L1ABCG5ABCG8ACAT2ABCA1LXRαPPARδOSTαOSTβASBTILBPHMGCSHMGCRSREBP2LDLRLRPPCSK9GAPDH
Genes (13): FABP6 GAPDH LDLR NPC1L1 HMGCR SLC10A2 SREBF2 ABCA1 PCSK9 ABCG5 HMGCS1 ABCG8 ACAT2
